Paper: PMC13722608
Source: Rummagene, which extracts columns of genes from supplementary tables. Genes are given as human symbols even where the study used another organism, and not in the table's order.

Column: ALZ-22-e71933-s001.docx-8-Assay
Genes (77): CST7, CST3, CD38, FABP5, LRPAP1, DAG1, EFNA4, LGALS1, NECTIN2, WNT9A, CCL27, ACVRL1, JAM2, EDAR, VNN2, SERPINB6, HK2, MIA, PLA2G1B, GPR37, SERPINB1, CHI3L1, CD302, DTX3, PLAUR, CD8A, BTN2A1, CDH3, DPY30, TMSB10, RNASET2, CORO1A, CD40, KLK4, IGF1R, IL16, C2, IL36R, NCS1, BCAN, TNFRSF6B, ADAM22, IGFBP4, CD59, KIR2DL3, TNFRSF19, NPDC1, PLXDC1, S100P, TNFRSF12A, MAD1L1, RSPO3, SORT1, TNFRSF10C, EPHB6, DCBLD2, BAX, GUCA2A, LRIG1, EDA2R, LY6D, CD5, MDK, LAIR1, NECTIN4, TNFRSF10B, VAMP5, SMOC1, TNFRSF14, RELT, SCARF2, IL13, SCARB2, GFRA1, SMOC2, COL18A1, WFDC2

Column: ALZ-22-e71933-s001.docx-9-Unnamed_1
Genes (5): IGF1R, DTX3, C2, NCS1, GPR37
